Gene lists read by software from the paper's tables and supplementary files (Rummagene). Names were converted to human gene symbols, whatever the organism studied; row order is not kept.

Genes (9): COTL1 GSN FN1 PARK7 CTSZ CTSD MMP2 TIMP2 CTSB
Column: ACEL-21-e13707.nxml--Gene; ACEL-21-e13707-s003.xlsx-Up_in_SEN_also_in_Basisty_2020-Unnamed_3
Caption: in a catalogue of human plasma proteins significantly upregulated with aging (Tanaka et al., 20**1**)  Lysosomal proteins upregulated in senescent cells in our study that are age‐upregulated serum SASP factors (Basisty et al., 2020)CTSZCTSBCTSDGSNFN1TIMP2PARK7MMP2COTL1

Genes (10): LACTB NIPSNAP1 ACP5 PCYOX1L HLA-DMB CTSF GALNS GAA CTBS ARSA
Column: ACEL-21-e13707-s004.xlsx-Resident_CMA_SEN_top-Unnamed_3
Caption: MA lysosomes from senescent cells compared to lysosomes from control cells (Figure 4d,e; Table **S1**)  Appendix S1  Click here for additional data file

Genes (1991): TUFM GOSR1 PPFIA1 RMDN2 LRSAM1 SLC25A14 UTS2 LRRC8E KTN1 CHP1 PRCP HAX1 ATP9A YES1 FASTKD3 COBLL1 CD33 PDP1 TSLIG3A BCKDHB LRRC40 BNIP1 COMMD4 NEGR1 TMLHE CERS2 TMEM65 ADD2 TRUB2 GTPBP6 MIEF1 SLC35A4 PRDX5 SLC25A26 TIMCC NDUFB3 TTC7B VMP1 IGF1R GTPBP8 MRPL15 CSNK1A1 RPL22L1 TOMM70 TOR1B DARS2 UPF1 VPS26C RGS17 ACOT9 TENM3 PPA1 PRDX3 PCDH11Y EIF4B FUNDC2 DLGAP4 XPNPEP3 APOOL PLXNB3 CSRP1 BAG3 POR TSNAX HK1 CD276 EMC3 CYB5B SRGAP2 LDLR EXD2 CES2 FAU PMPCA PYCR1 DMAC2 TRABD FXR1 SH3KBP1 CYBRD1 SLC25A4 TMEM177 SAE1 MTOR CLPTM1L FKBP3 STX4 KIAA0319L CTBS SCRN2 CLUH GUF1 MRPL46 NDUFS1 ADPGK SLC12A2 PLEC AKAP12 LMAN2L EPDR1 CHCHD2 MRPS25 MOXD1 WDFY1 DDX28 CALHM5 FMNL2 CRYZ MRPL11 EPB41L1 SLC41A3 ACADS SPATA20 MRPL54 HRAS SCO2 WASF1 ENDOD1 SDR39U1 CARD19 MTERF3 TRNT1 ABCC10 SH3GLB1 VDAC2 RMDN3 ATP5F1D PDF NT5DC3 DBT BNIP3 PLP2 TRIM14 CD109 ZC3HAV1 MBOAT7 MRPS14 EFTUD2 CNNM2 HIBADH TSPAN3 SH3PXD2B NRBP1 PNPLA6 MRPL50 CLPB SLIRP IDE LRRC1 HIBCH SVIP CALD1 MMAB OVCA2 SLC27A1 SHC1 PAM16 TFAM NT5DC2 AIFM1 IDI1 NUCB2 CYP20A1 MRPS11 SLC25A24 MAP1S FLOT1 SHOC2 PFDN6 ACP1 MCCC2 TRMT61B MTIF2 STK10 SLC7A6 FNDC3A MRPL19 GPAA1 RPS21 ARG2 MYO18A PTP4A1 MAP4 RAP2A TSPAN4 MRPL40 LCP1 STX8 CTTNBP2NL MOB4 OPTN SNRPE NDUFS3 COX18 MRPS31 MTG2 ADD1 PRORP TGFB2 PNPO LAMTOR4 KYAT3 MYADM MAGOHB SLC17A5 PSEN1 SLC1A4 SLC39A7 SLC25A13 CYC1 CLPP GLA TK2 SLC15A4 ALDH9A1 SARM1 UBXN1 CUL5 TMTC3 PARP1 ATP5PO DTD1 SURF1 DHX30 MISO1 NF1 NF2 ADISSP PPTC7 HTATIP2 GRSF1 HEPH ERC1 ITPA ATP5F1C RHOT2 SNX5 S100A16 COA3 OSTM1 MLYCD CDC42SE2 PAPPA CUL4A GRK6 CNPY2 LSAMP ATP5PD NME6 DDR1 LMF2 SDHB POMGNT2 APOO DOCK1 TIMM17A MFF IDS CKLF SIRT5 TXN2 CRLF3 VPS28 GLRX5 SNAP29 CASK NBAS TIMM17B COQ8B TOM1L2 EXOC1 ACSF3 UBAP2L CHMP1A H2AC14 NME4 BCKDK CYB5R3 HACL2 EMC4 LRPPRC SCAMP3 MPC2 PGRMC1 FUCA2 IGF2BP2 UQCRH KIF23 DIS3L2 HEG1 UBE2L3 MTFR1L ZPR1 TMEM70 APPL1 MRPL52 RDH14 ARL6IP1 HLA-DPB1 SNTB2 SNX18 CDK5RAP1 COA6 VPS35L AMPD2 SLC25A6 RASA3 GLG1 MICOS13 ACAA1 FAM162A COX20 PABPC4 RPS28 HYAL2 CNIH4 SERPINB8 SPCS3 GNAI3 CCNYL1 LAMB2 RAB34 MRPS12 PDAP1 SETD9 ADGRL1 CAVIN1 FAM3C FAM234A TPRG1L CDV3 SCARB1 CALCOCO2 TOR1A GOLPH3 NDUFV1 RFTN1 EMB MAP4K4 DRG1 QTRT1 HSDL2 ITGB5 NNT SMIM8 CORO1A TOR2A LUZP1 NT5C2 NUBPL MRPL49 KALRN CS YEATS2 FERMT1 RPL31 PLGRKT PARP9 DAAM1 MTFR1 LARS2 ATAD3A ATP5MG MRPL42 SMC4 FAHD2B DAD1 MGST3 SH3GLB2 TNFRSF10A GPD2 IMMT B3GALT6 DNAJA3 CSNK2A2 EIF3G NECTIN2 IKBKB PTCD1 RAB1B STX12 NDUFS8 PTK7 CIP2A HMGB1 MICU1 SMC2 AFG3L2 TIMM22 WARS2 CNBP DHX9 HTRA2 MRPS26 AP2S1 YARS2 HSPA13 CNPY3 SPAG9 SLC16A3 SEC31A SLC11A2 ELP1 PPP2R5C KDELR2 NHERF1 MRM1 FLAD1 PKN2 RPLP2 DDAH1 EXOG ETHE1 ATL3 CNN2 LRRC15 ACP6 EXOC6B MRPL10 OGDH RAB5A LAMTOR3 OFD1 AK4 IGSF3 RRAS2 ADGRL3 DENR NIT1 MB21D2 ZNF185 RTN4IP1 NCAPH LAYN OMA1 BOLA3 SLC39A6 ERAP2 ARMC1 SFN PIP5K1A SPTLC2 GSTK1 SPTBN2 JTB NAXE LAMB3 VAMP3 DNAJC13 SFXN5 COPE PHLDA2 DMD MRPL39 LACRT SPR ATP5ME APEX1 ENDOG EIF2A PSEN2 SLC25A1 CNPY4 LMBRD1 TIMM29 RPS19 CNNM3 ACSS1 BCS1L BIN1 MRPL33 MRPL41 SORT1 ZDHHC5 MRPL9 HLA-DRB1 RAB23 MT-CO2 VLDLR MAT2A MTPAP ALG1 QRSL1 FDXR PLSCR3 HYI HADH METTL15 MICOS10 UQCRC2 NRAS HLA-E MCL1 NUP93 CHMP3 FIS1 USP6NL VARS2 AP3D1 PTRH1 MGAT4B MPZL1 SIPA1L1 NSUN2 FEN1 NINJ1 SARS2 GLUD2 ESYT2 TFB1M CHST14 MRPL17 GNL1 NOA1 HDHD5 COPS5 H3C15 H6PD ANP32A FDX1 ALCAM NDUFB10 VPS25 PLPP1 EBF2 SLC35B2 ABCE1 ATPAF1 MANEA QPCTL RHOB LAMTOR1 SEC22A PBXIP1 DAP3 CNRIP1 GLIPR2 PEDS1 DCTN4 TGFBI GPD1L RPL35 GJC1 BCL2L1 ANKRD28 UBE2T TMEM256 CIT MELK FASTKD5 MRPL12 SUCLG1 ACSS3 PPT1 NDUFA6 GXYLT1 IDH2 SCPEP1 TPD52 EARS2 GADD45GIP1 CSRP2 LOXL3 EPS15L1 GAP43 ARFIP1 SLC75A1 TTC1 DOCK5 OSGEPL1 LGMN GFM1 TNFAIP2 G3BP2 HLA-DPA1 PDE12 FYN PCK2 MRPL13 PVR MT-CYB UNC45A MPC1 ACSF2 PET100 RO60 LRRC8C EMC7 SKP1 RAB2B RNF13 MREG CLN3 METTL17 PGPEP1 MAN2A2 CPT2 AUP1 MRPL28 SOD2 PPP1CB FRMD5 BSG DMAC2L ABHD11 LYRM4 CCNY PGS1 AKAP1 AGPAT5 MIF TMEM181 GUK1 ACSL4 EFR3A ADAM17 GPR107 EIF3L MT-ND2 MRPL1 SEC22B SLC25A20 NLN CDS2 LRRC7 ALDH18A1 HEXA MYO5A COA7 WDR45B NIT2 FAM171A1 GRHPR DAB2 FRMD4A TLN2 SRP9 MFN1 DNASE2 IARS2 OGFOD3 HNRNPA2B1 ATP5MC1 MAP2K1 CD47 QDPR BNIP3L ITPR3 CTNNAL1 FIBP PARVA RESF1 ABCB7 GCDH AGPAT3 PUS1 MRPL21 LMAN2 WDR20 ARMCX3 ACAT2 NANS NHLRC3 MGRN1 NDUFS5 SLC25A19 ACAA2 CDC42EP4 ALDH5A1 ME3 NFS1 MRPS28 BICD2 MRPL38 DGLUCY MRPL58 AIMP2 GBA1 MRPL34 FITM2 ERMP1 PRUNE2 EIF1AX BAIAP2 ELMOD2 KANK2 ACADVL MIX23 MIMS1 NCAPD2 MRPS5 DOLPP1 TRAP1 SEMA4C TTC17 OSBPL8 ASCC3 SLC35F2 ACADM IBA57 MARCKSL1 NARS2 MRPS30 ARF6 NHERF2 GNS TFB2M OXNAD1 HLA-DQA2 YKT6 PTRH2 CTNND1 NDUFA12 ALDH3B1 UQCC2 BPHL BTN2A1 EHD3 STXBP3 GPRIN1 ATP6V0C SLC35E1 TSFM ITGB3 GTPBP10 AGPAT1 NBR1 TMOD3 EHBP1L1 RIPOR1 TP53I3 OXSM NDUFAF7 RAPH1 TIMP3 ATP6V0A1 NIF3L1 HLA-DMB LAMTOR5 TIMMDC1 LSS SFXN2 LRP12 ADRM1 PIEZO1 HGSNAT MTDH EFCAB14 FXR2 CTSL ADCY3 CAMK2D NDUFA2 SFXN1 TNPO1 PIGU ERAP1 CDK17 RAB27A PGRMC2 MCUB RAB8B NDUFAF6 DTNA GPX1 CLN5 RMDN1 MTG1 TRAM1 ACAD10 MCCC1 FARP2 GBF1 SLC35F1 SLC9A7 OXCT1 HAGH EPN3 USP24 YBEY NT5C1B SOAT1 MRPL51 SLC7A11 SLC4A7 GMPS OPA1 DCAKD CCDC127 DTX3L ABCA2 VPS33A EMG1 PARD3 LYRM7 STK24 SIDT2 SACS EHBP1 CD274 RAB11FIP1 PROCR TRIM21 EMC1 TRIM28 RPUSD3 ANO6 TRMU STX6 SCP2 MRPL57 ASAP2 TMEM87A NSDHL ZW10 NIPSNAP3A TYMS MGAT1 FOXRED1 ABR REEP5 SLC43A3 CSK ATP6V0A2 SLC25A16 PXDN VAC14 ROCK1 POLDIP2 ACO1 ACAT1 IARS1 ABCB10 MARCKS ECHS1 FADS2 SUCLA2 RIDA SCAMP1 RAB31 FAHD1 RAB6B PTTG1IP SHKBP1 MINK1 LRRFIP1 PARK7 MRPS16 DLG5 FDX2 TOMM40 RAB12 NDUFS6 CHCHD1 UBXN4 EPHX1 TXNRD2 NDUFC2 SLC67A1 HK2 ACADSB IQGAP3 CALM3 ACOT7 CKAP5 IPO5 SGTA NDUFAF5 LGALS8 TMEM123 CUL1 CLPX COX6B1 PCNX3 PRPF19 TMPPE PXMP2 SERPINB7 CHCHD6 SYNJ2BP ATRIP ALDH4A1 LAP3 SLC7A1 TXNDC12 MRPL32 MTHFD2 ACOT1 TBC1D10B VAMP5 AP2M1 RGS20 COXFA4 BAG6 EMD MRPL35 PIGS MRPS27 MFSD1 PTPRK ATP5MK SH3BGRL3 PGM2 RAB8A TOMM20 LARP1 CCDC90B EIF4H POF1B MRPS21 POLG TMEM179B CARS2 PDHB FECH THEM6 SLC25A12 EPB41 GSK3B RFT1 PPA2 FXN CD302 RANBP6 PCCB ARHGAP18 DHRS4 RPLP1 KCTD10 ERGIC3 ECH1 CNOT12 CLNS1A GLOD4 NMI MRPS10 COX15 STOM CUX1 TST MCU NDUFAB1 DST MAGEA10 SDF4 TGFBR1 RARS2 YIF1A ENAH RRM2 AHNAK2 YBX3 TMEM205 LAMB1 NUDT1 METAP1D CCDC51 PDCD5 GET3 PPME1 NPTN SUMO2 MRPL18 MIPEP GPT2 PPFIBP1 MPRIP ATP11A DNPEP RPL36 KRAS SEC14L2 METAP2 PRXL2A GAMT MMUT NUMB SLC25A42 NCS1 MPV17 YIPF6 PDK2 TWNK SLC25A40 SSBP1 FAF2 MRPS35 PODXL CYBC1 MRPS22 LAMTOR2 TMEM94 FUNDC1 STK4 MICAL3 FAM171A2 CHCHD4 CDH2 RPL32 MRPS18B PDK1 CMTM7 IFIT5 DLG1 KIDINS220 FASTKD4 USP5 BCAM EEFSEC TATDN1 SERPINB6 GOLGA3 EDF1 PPP1R12A SUPV3L1 CISD1 ULBP2 NDUFA11 AADAT PPIC EPS8 NTM NFU1 SLC25A44 JPT1 MRPS7 ERLEC1 NDUFAF3 TRIOBP VPS45 RPL19 COX7A2 ELAC2 ELMO2 EOGT ETFA MRPL37 MT-CO1 CCDC124 MMAA SLC14A1 MRPS24 AKR7A2 DPP7 MGME1 ACTR2 RHOJ ECI2 SLC26A2 AIP CTNNA1 RPE NT5E PKP4 FRMD6 MID1 DTYMK TMEM126B MTX1 TLR3 SLC33A1 OPA3 NDUFAF4 PIGT PCMT1 ITGB8 PLCB3 TOMM7 NDUFA7 GULP1 MRPL44 MTERF4 UNC93B1 UQCR10 UQCC1 FARP1 MRPL4 PTPA ACTL6A DUS2 ATP6V0D1 PDK3 NAA10 LYPLA1 PARS2 CDIPT CNP ACOT2 CLCN3 ATP11B ACY1 MGST1 ABCG2 MARS2 CHCHD3 NIPSNAP2 EGFR TXNDC9 ATP1B1 TPD52L2 HSD17B10 UNG UBXN6 PITRM1 SRGAP1 SLC25A10 ALDH7A1 SLC35A1 CYB5R1 MACROD1 LDAH RRBP1 MRPL47 VDAC1 TRPM4 L2HGDH ATP7A TMEM9B ACOT13 SRC LYPLAL1 ETFB CDC42EP1 ANK3 SLC16A1 SLC25A5 TMEM97 CENPF PRPF8 NDUFAF1 GPX8 RAP2C PALM2AKAP2 NAGPA DECR1 ETFDH SLC25A21 SDHC IGSF8 GNG12 CYCS FAM184B TOR1AIP2 TMEM186 CISD3 WDR59 PTPRG RAB11FIP5 ACYP1 FAHD2A TMED5 SUCLG2 NFASC MPV17L2 COQ3 NEU3 UBA6 CMPK1 PREB NDUFS2 REEP6 LRP6 TMEM223 MUL1 SMIM26 ATL2 OCIAD1 UQCRB HSPA9 ADH5 EPN1 MPDZ FRYL NDUFA9 PODXL2 USP30 MRPS34 UFM1 DYNC1LI1 RNF130 LIMCH1 TGFB1I1 OS9 DNAJB11 SCAMP4 DCUN1D3 RAB13 TEFM ARG1 ATP5PB ECHDC1 SMAD3 GOLGB1 SMURF1 PNPT1 ITGB6 MRPL22 PPOX HIP1R EPHB2 MICU2 ABCF2 BCKDHA PPIF SRI LASP1 AP1M1 GATB FAM20B ADAMTSL1 TRIM23 PDHX NUDT16L1 GLMP CNTNAP1 PON2 CNTN1 TMEM138 CPQ PDLIM7 TAOK3 KIF14 HBEGF ACTBL2 TMED4 ALDH1B1 TIMM10 NADK2 RASA1 ACSL1 NDUFB1 SLC25A32 HIGD2A TMEM214 SUMF1 TMPO D2HGDH POGLUT2 BCAT1 PTPN12 FKBP8 CMC1 NDE1 EXOC6 ALAS1 ITGAV LMNB1 CSNK1G1 RTN3 AAK1 SLC8A1 NCAM1 FMNL3 MTCH1 NDUFA13 GGH KIF2A GCSH KLC2 GPX4 FLOT2 MTRES1 SRM SHMT2 SLC25A22 PLAA WWP2 PCNA KGD4 ISOC2 SLC30A9 ARHGAP30 TMEM126A MT1E FPGS RELL1 PTP4A2 MRPS18C TBCB ARHGAP35 RAP1A OCIAD2 COX6C BCCIP SNTB1 MACF1 SPG7 SMPD1 RPL4 ARL4C MRPL16 DGUOK CXADR SWAP70 GTPBP3 FKBP9 RAI14 ADCK1 BACE2 AIDA CCZ1 HSPD1 FASTKD1 ACVR1 IFI27L2 GOT2 TAMM41 IDH3G ARSB CPSF6 CAVIN3 YBX1 EXOC3 NDUFB6 PCYOX1 TUBG1 MYO6 MON1A RTTN ABCB5 IDH3B SFXN4 SPCS1 RHOBTB3 COX17 PISD MFN2 ELOVL5 PDSS2 STX16 JAM3 STXBP1 RPP14 MPP2 NDUFAF2 MICALL1 PPT2 KARS1 DLD UCHL3 MIMS2 MAN2B1 ANKFY1 GIPC2 DNAJC7 ARMC10 SKIC8 DNAJC11 PPP1R18 ERAL1 ADCY7 ATP5MJ FUT8 PLXNA3 EPHA5 AGTRAP EMSY SELENOT TMEM14C MRPS2 EIF2S2 ITFG1 NUP214 UBE2I ABHD10 TRMT5 CD58 RAB5B RPS15A TRMT11 TTN HLA-DRB3 STK26 GNAS MAGED2 ADAM15 TAP1 VWA8 DHTKD1 TMEM47 CYFIP2 TPP1 UBTD1 RSAD1 AK2 SLC25A15 MAVS IDH3A TMEM63B FASTKD2 RAB35 ADPRS NT5C M6PR PCYOX1L PIP4K2C PSENEN AARS2 TWF1 OXA1L FERMT2 SLC38A7 FAR1 CRELD1 ISCU WASF2 FNDC3B PIP4K2A PHLDA1 MFSD11 RBFA NDUFS4 COL1A1 NDUFS7 SAMM50 TGM3 CST3 ATAD1 ASNS PDLIM5 RAB38 YME1L1 CRIP2 HADHB MRPL53 PRKCI CPNE2 EIF2B4 ACP2 TRIP6 LRCH1 ATP11C HSDL1 YIPF4 AUH COPS3 NDUFV2 ARL6IP5 EXOC8 MT-ND5 DCXR COQ6 RHOT1 RAP2B PEX3 CLCC1 PTCD3 AASS COX7A2L ATG9A TBC1D24 RRM1 PBK HCCS CCDC50 CNN3 ARMCX1 DNAJC3 COQ8A ATP2B1 ACAD8 MT-ND4 PIN4 MRRF MRPL55 UMPS ABCC1 FUCA1 CAPN5 NDUFB5 LETMD1 GARRE1 NUDT19 DHRS1 SLC31A1 ABRACL PTPMT1 RNASET2 ATPAF2 VPS18 GRPEL1 ATP6V1D CRTAP MON1B HEMK1 MSRA ANPEP SLC7A5 USP46 LONP1 G3BP1 NDUFB4 QSOX1 BRI3 NAA25 HEXB SELENOO ISCA2 NT5C3A EXT2 REPS1 SERPINB2 AAAS ARHGEF1 GOLGA5 DNASE1L1 MARK3 FARS2 PARL C2CD2L VAPA XRCC6 SUOX ATP5IF1 CPS1 VPS11 MRPS18A TJP2 CMTM3 NUMBL TNS3 AP1G1 CDH13 CBR1 SERBP1 CIAPIN1 PDHA1 GFM2 NDUFA8 SCFD1 C1QBP AP3S1 ROMO1 PARVB TIMM13 MARVELD1 BAX MALSU1 POLG2 NDUFA10 BTF3 SLC25A3 SMC1A LETM1 CRAT S100A13 AHNAK STX18 EBP PTPN1 SCAMP2 LLGL1 SLC39A10 PRNP SFXN3 ACO2 PCCA STX10 MECR SLC25A35 CCDC22 MICU3 AKR1A1 CLCN7 RASA2 METAP1 NPC2 HLA-DQB1 SLC9A6 NTPCR ASPRV1 ARL10 MTHFD1L PTMA LBR DTNB SMIM12 PALS1 TANC1 SLC30A7 PIP5K1C CHMP2B SLC35F6 MPST STX2 PLPBP PTPRM ERBB2 GHITM KPNA2 MRPL43 TUBGCP2 SPARC GNAQ LIMA1 HIGD1A CPOX MTFMT SPTBN4 MIA3 IVD RALA COX5B EFNB2 GDAP1 MEAK7 GPR108 DNAJC19 LMNB2 DOCK10 DCTN3 SEL1L SLC25A11 SNX8 RPL13 C4orf36 DHODH SCO1 VIM PRDX2 HUWE1 LACTB PIP4K2B RGMB FRY MRPS23 SOD1 LEMD2 SCCPDH PRAF2 CROCC SNAP23 THG1L GM2A MEMO1 DUSP3 RPL29 POFUT2 COL3A1 ABHD12 NDUFB9 SLC1A3 S100A9 SRPRA MIGA1 SGCE TRHDE RP2 PPP3CA SLC35A2 MRPL3 SLC25A46 ALDH6A1 PLXNB1 MOB1A ATP5F1A FAS PEX16 RASSF8 TSPAN31 MRPL20 CADM1 MRPL23 HLA-B ULBP3 PTPRJ P4HA2 HARS2 MRPL30 SLMAP TMEM245 HDHD3 NDUFB11 SLC25A25 MYG1 RCC1L MTX2 AURKAIP1 NCK2 PHB2 UQCRFS1 MTX3 SLC5A6 MYH14 MVB12A ZC3H15 ALDH3A2 PLBD2 CMTM6 PARD6G TMX4 AIFM2 MYL9 PRPS1 RRAS POLRMT RAB21 PPP1R12C MTIF3 PLA2G15 S1PR1 HSPE1 GLT8D1 CHMP5 C2CD5 TRUB1 NDRG3 MARK2 COQ9 CBR3 RAB22A MT-ND6 ALAD GIT2 SEZ6L2 UBR4 MCUR1 CD55 POLR2H DPYSL2 FH PICALM LRRFIP2 OSTF1 CCDC93 ARL2 MRPL2 MRPL24 VPS33B SMDT1 XPOT TIMM23 MAN1A2 MANBA OSBP TACO1 MTRF1L TP53BP2 NECTIN3 EMC8 VPS16 SDHA VEPH1 PAK4 GLIPR1 TRMT10C ALG2 RPL34 MRPL48 ABCD3 SET TIMM21 GSK3A ATAD3B SRP14 VAPB ACAD9 TBCE GMFB SIPA1L3 BUB3 RER1 QTRT2 NGFR ABCC4 PTGES2 ACP5 UQCC5 MTHFS NAGLU ALG5 SPATS2L SLC38A12 DUT PPP2R5E CLPTM1 COX4I1 MRPS33 PTPRA RAB24 BROX NSUN4 ISCA1 HSD17B11 ADGRL2 COX11 RAB11A SIRT3 AGA SLC18B1 COQ7 DHRS7 SLC25A36 NDUFA5 GFER APH1A EPB41L3 INPP5A AGFG1 AK3 LANCL1 PLXNA1 COA1 TMEM237 STAU1 NCBP2AS2 TARS2 ABCB1 NUP62 CLIP1 TIMM44 TTC19 VPS39 RMND1 MDH2 FHOD1 COQ5 PPP1R9B RSPRY1 MYO19 GK CYTH2 STX7 PRPSAP1 ZFPL1 USP9X CDC42BPB STOML2 KYAT1 ACAD11 CYP27A1 TIPRL RPL28 CBR4 NAXD VDAC3 MRPL14 RHOC LRCH3 SCRIB SYNGR1 TMEM43 SLC26A6 CDSN GGT7 LIPA CLCN2 MYO1C ABHD16A SEC24B SLC25A29 ATP5MF HMGCL MRPL27 MRPS17 MINPP1 CLASP1 DLST CNOT1 HINT2 BST1 HSD17B8 PC MYL6B H1-2 EPB41L2 PIK3R4 VMA21 RPS15 C8orf82 SSR3 ERGIC2 SLC27A4 MRPS15 RUSF1 TOMM22 TIMM50 ME2 HMGB2 BCAT2 MTCH2 ANLN OAT GLS VASP ATP13A1 UQCRQ GOLIM4 PTGR3 RAB6C MRPS6 BET1L VBP1 CLDN12 FYCO1 SMC3 RAB5C CAP2 FRMD8 PYCR2 MYO1D PGAM5 DIPK2A EFNB1 ARSA DIABLO NCAPG TMBIM6 GIPC1 ECI1 MTFP1 PPP1CC UQCRC1 GSR AP1S2 NDUFB7 DYNLRB1 CTSF LUC7L2 ARHGAP5 TOMM40L GALNS DLAT GSDMA MT-ATP6 ATXN2L TMED2 ECSIT COX5A SUGT1 MT-ND1 ATP5F1B TSPAN6 CTNNB1 TMEM160 MAN2B2 PSMB2 PRKCD NAGA EMP3 AGK LIMS1 CEMIP2 MRM3 KRTCAP2 PMPCB PAWR THNSL1 NAALAD2 PHB1 KIAA1191 REXO2 HADHA TMEM115 APPL2 TMA7 S100A10 COL18A1 COASY MICA ATP13A3 MRPL45 ABCB8 MCAT RPL17 RPS29 ROBO1 PLEKHF1 TSPO BZW2 PHLDA3 DIP2C PDPR SPRYD4 TMCO1 TMEM11 MRPS9 NIPSNAP1 IFIT3 CHMP6 TPM2 SPRYD7 JAGN1 MPP1 GGCT ABI2 RAB29 PLS1 TDRKH SORBS2 ARHGAP12
Column: ACEL-21-e13707-s004.xlsx-Resident_MA_all-Unnamed_3
Caption: MA lysosomes from senescent cells compared to lysosomes from control cells (Figure 4d,e; Table **S1**)  Appendix S1  Click here for additional data file

Genes (10): NAGLU LAMB2 HLA-DPB1 ARSA GALNS DPP7 RNASET2 EPDR1 BPHL MAN2B2
Column: ACEL-21-e13707-s004.xlsx-Resident_MA_SEN_top-Unnamed_3
Caption: MA lysosomes from senescent cells compared to lysosomes from control cells (Figure 4d,e; Table **S1**)  Appendix S1  Click here for additional data file

Genes (1080): ACTR1B MRPL45 G6PD FLNC GLMP HADHA CLPTM1L PLBD2 SAMM50 TAPBP CNTNAP1 HAGH MFF HSPA5 GGH SLC25A11 MARCKSL1 CTBS PYCR2 SDHC LRP10 VAMP5 STIM1 PIGS IKBIP NUDT19 TMEM94 HMGCL CSTB NPC1L1 SLC14A1 HSD17B12 DPM1 ECH1 INPP5K HLA-DRA CKAP4 DTX3L SLC25A10 IDUA MESD TMPPE PRDX1 SLC25A24 EMC2 SIAE NDUFS2 PLXNB2 SLC26A6 PGPEP1 GFM1 SIGMAR1 TOR2A PCNT TPP1 CD63 MANBA MICOS13 TFAM DNAJC3 HEXA MYH7 KTN1 ALDH4A1 WASHC4 ECHS1 ACOT7 CS SLC12A4 FKBP9 ANK2 NUTF2 SLC25A4 NDUFA9 MMP14 PCCA TMEM132A AKR1C3 ABHD16A LRP1 MRPL43 ACADM SLC38A12 CTSD ATP5MF IFIT3 SOD2 ACSF2 YIF1B TARS2 LRPAP1 AKR1A1 SLC25A6 UQCR10 PCDHB8 LGALS3BP PNPO MID1 FKBP1A SMPD1 CPS1 PSAP ATP5F1A IST1 ATP6V1G1 BLVRB HLA-B PHLDA3 OSTM1 NAXE APOOL AGA NIPSNAP3A ENG SLC27A4 CMTM7 PITRM1 CTSL ABCB1 HSPE1 TTC19 IDS RAB7A VAT1 MAVS PIGK FDX1 MRAS LPCAT2 RNASET2 GOLGB1 DLAT CNN3 FTL NDUFB10 MIX23 ITM2B ATP2A2 IFIT1 FRMD8 TOMM70 SUMF2 COLGALT1 PDCD6 SCRN2 MRPL48 ETFA SLC26A2 ESYT1 NNMT LMCD1 TIMMDC1 CTSS ATAD3A RMND1 ERGIC1 TRPV2 PTPN1 HACL2 NT5DC3 ALDH9A1 VDAC1 DLD FAM162A DPYSL2 SUCLA2 ABCC10 SUCLG1 TMED4 CHCHD3 HMOX2 SPG7 PHB1 CREG1 TIGAR CHCHD4 RNF167 TSFM LONP1 CRIP2 NTM CD82 MELTF SORBS2 PSD3 TMED2 DGLUCY SLC25A20 AGRN FNTA MRPS5 TMEM106B SLIT1 HARS2 ACSL1 UQCRC1 HADH SLC38A7 MOGS MRPL10 MRPL17 MRPL50 NIPSNAP1 OTUB1 MIMS2 ACADS ASAH1 ENDOD1 SYNJ2BP CYB5R1 NDUFA5 MCCC2 DBT ATP5MJ TAP2 TIMP2 GDAP1 PDLIM4 MPST NEU1 SEC22B GPX4 COX6B1 AGPAT5 CTSF PTGES2 DLST FLNB BTN3A3 MYH9 SERPINE2 PLOD2 HARS1 PAM16 MRPS17 HCCS TMEM14C FUCA2 UQCRQ ACOT13 LCLAT1 PREB CDIPT CNPY2 CAPN5 IGF2BP2 ATP5F1B MRPS9 ALDH3B1 RDH14 DHRS1 CLCN6 BCS1L APRT CENPF IFI35 SEC14L2 CLPB COA3 CHID1 ZMPSTE24 CD47 SLC25A12 PLIN3 CPD SERPINH1 COX15 SCARB2 POGLUT1 POLDIP2 CAPN2 PARP14 GFM2 RAB6B EMC3 PDIA6 PNKD ELMOD2 AKT1 MRPL57 CUL2 NLN MDK TOR4A MICU2 HYAL2 LRRC40 ADA NPC1 PTPRJ TMEM126A ACAD10 RAI14 CUTA ITGB8 ABCB5 ABCB4 PTK7 TOR1AIP2 TUBB3 CD74 MTCH2 MMP2 MFSD1 COX5B MRPL58 IARS2 TMEM160 NME6 NDUFS5 OCIAD1 L1CAM STARD3 PMPCB PIP5K1C MRPL24 ACP2 SFRP1 AMPD2 RAB2B CLCN3 MRPS14 LAMTOR2 TLR3 DBN1 TBC1D10A FKBP10 HLA-DRB1 ARVCF COTL1 RARS2 PDP1 UBXN4 SARM1 TUFM CYP20A1 SLC75A1 FITM2 EXOG MYL12B LAMTOR5 PLA2G15 CLN3 ITGA2 LAMP2 POFUT2 CDC42EP1 ATP6V1H ACADVL PDIA4 MRPL15 EMD MYOF PPM1G FAHD2A CNP SPR LETMD1 SERPINB6 AIFM1 SERPINE1 LAMP1 LYPLA2 FECH AK1 SLIRP HACD3 NCEH1 MICAL3 ITGB3 LSAMP EDIL3 AGTRAP SUOX ADH5 NNT EXD2 SLC17A5 CPT2 JUP SLC25A44 APEH ATP5F1C GNS DPCD USE1 SEC31A IMMT LAMTOR1 NDUFA13 NIPSNAP2 TXNDC17 CAT C1QBP SDC4 ISCU TSPO CDC42BPB ERGIC2 MYL9 CD276 PRR14L STX18 SLC9A7 PLSCR1 NFU1 FDXR ACO2 SSBP1 MAN2B2 PYCR1 TM7SF3 ARL6IP5 PGAM5 OGDH FAHD1 MRPL37 SCAMP3 TAP1 RPN1 DKK3 CRTAP FTH1 SCO2 RRAS2 SOD1 ERP44 PLD3 MGST3 HLA-DQA2 ERGIC3 HYOU1 VDAC3 ABCC4 UBE2V1 MCU ERP29 FAF2 MRPS18B TRMT10C DBNL ABCB7 PLXNA3 PARP4 IDH2 MRPL4 HSPA9 QDPR ISG15 AKAP12 MT-CYB PEBP1 EIF4A2 ANPEP STX8 MRPS31 GAP43 HSD17B10 MRPS34 ATP5MK ERAP2 MRPS30 COX7A2 FAS NDUFS4 TSG101 SPARC PTPRA GPC6 SPNS1 CISD1 SEMA3A GLRX5 UTS2 LMAN1 KGD4 TMEM63A ABHD12 RPS27L TRAP1 CLCN7 NFS1 REEP6 RHOQ CACNA2D1 EMC1 PRAF2 EPDR1 CD58 MRPS15 SLC25A22 HADHB CNPY4 MPV17 TNS3 GBA1 SPECC1 PAM MRPL49 BCKDHA CTSC NAALAD2 PTRH1 DIABLO LYPD1 SLC38A9 HBA1 RHOT1 MFN1 CLN5 BCAP31 SURF1 ACOT1 ABRACL TSPAN31 INPPL1 MECR TMEM184C CNOT12 LRRC15 HK1 PLEKHO2 MRPS2 NDUFB3 GLA MAN1B1 COQ3 MRPL44 NAT14 CC2D1A AFG3L2 MPI HLA-DRB3 NOMO1 B2M DDAH2 SSR4 NDUFS3 NCSTN DDOST HM13 SLC25A3 PRDX5 MRPS22 NMI TENM4 PPT2 APMAP NEK9 FUNDC1 ACY1 CMTM3 PBXIP1 UQCRC2 SEC11A CTSB TMED7 LAMTOR3 GGT7 PPP1R12C TMEM181 ANO10 TES ABHD11 PRDX4 LETM1 UBE2L6 PRKCSH LGALS1 GSN PLEC NHLRC3 DNASE2 GADD45GIP1 SUCLG2 VPS39 CNTN1 TMED1 HSDL2 PGD BST2 CPQ MBLAC2 JAGN1 NDUFA10 HLA-A MBOAT7 GCDH OCIAD2 IDH3G ITGA3 GOLGA3 PRCP MICOS10 SEC61B LTA4H UGGT1 COX6C PPIC TMBIM1 ARSA MRPL21 ARL15 F11R GM2A BST1 CDH13 LMAN2L ARL4C PIP4P1 UQCRFS1 DNAJC11 SPCS2 TUBA1A TOR1B MRPL3 MYO18A NDUFB5 SEMA3C PLXNB3 PGAP6 ASPH MT-ND5 SCO1 MRPL14 MAP4 STX7 PLOD3 MCAT ERAP1 PTPMT1 LPCAT3 CNN2 RMDN1 TNFAIP2 CNPY3 ACAA2 PYGM GSS HIBCH HSDL1 P4HA2 DGUOK PARK7 CALHM5 QSOX1 GOLGA5 CMC1 ECI2 CHCHD2 MRC2 HEBP1 DECR1 PSEN1 TMED9 VPS11 RTN4 LMAN2 CORO1B NAGA ABCB8 MT-CO2 TTYH3 PRDX3 ALDH7A1 PPT1 TP53I3 PON2 RNF13 HDHD5 CAPN1 ADAM17 HSPB1 PLGRKT GRN MRRF RRBP1 HEPH MAN2A2 SGPL1 ISOC2 TAMM41 PDHA1 CCDC47 EEF1A2 MRPL11 PEPD CYC1 CAMK2D PLD1 OSTC MRPL38 EEA1 ERBB2 IVD GALNS SPHK2 PFKM UQCC1 UBA1 SLC25A13 MARVELD1 LRSAM1 GANAB HEXB PNPLA6 ATL3 SNX3 FUCA1 PCYOX1L ETFB TRIM25 PPA2 TMEM9B P3H1 FAM234A CDS2 MRPL47 ANXA13 LMNB2 MT-ATP6 TMEM205 HLA-DMB TMX3 IDH3B AK4 IL1RAP SLC25A15 ACADSB L3HYPDH AHNAK2 MRPL39 TMTC3 EMSY CAPZA2 SDHA FLOT2 SLC49A4 AGPAT3 FHL2 PIGT PLAT DMAC2L DNAJC19 GCSH SARS2 AK2 STARD3NL MRPS35 EPB41L1 ERO1A LRPPRC NINJ1 EIF2AK2 SLC30A5 ECSIT BLMH TMX1 CCDC90B SCCPDH ERLIN2 TST HTRA2 GOSR2 GLB1 GPD2 LACTB PDIA3 PDPR CTTN MYADM SLMAP COMT ATP13A1 ACOT2 PSMB8 MRPL9 B3GAT3 CALU SCFD1 SFXN4 CRAT MRPL55 MYL12A TIMM13 NGFR TIMM29 NDUFB4 TKT VAPB LOXL2 THBS1 ARL8B AGK NDUFS8 FLRT3 CBR1 PGM3 COPS5 MRPL19 FKBP8 ATP6AP1 HLA-F NDUFS1 SPRYD4 ACAD9 MYDGF DUSP3 GSTK1 ACSF3 ATP5PD MLEC GRHPR NDUFA7 GRPEL1 MDH2 P4HB DCTN1 TLN2 SEL1L MICU1 DPP3 MCAM VDAC2 GFUS SH3BGRL3 AGPAT1 MACROD1 CTSZ TCIRG1 NDUFA8 PLOD1 GALNT7 PRUNE2 RRAS BASP1 NDUFAF3 SHISA4 RABL3 CANX MRPL12 LAP3 IDH3A NEXN ABHD14B ALDH18A1 NDUFC2 SYNGR1 ARMC10 INF2 PLXNB1 WARS1 PC PYGB TOMM40 ATP5PO CPOX SFXN3 STT3A MRPS16 PAPPA ACP5 P4HA1 MRPL41 HSPD1 DGKA ATPAF2 PGLS COX7A2L ATP6V1B2 CCDC51 PSME1 SGSH PTPRS CAPS ATP6V1A DPP7 TMEM179B GOT2 ARL8A PPP1R7 SH3BP4 MTCH1 NIT2 LARS2 ATP5PB ALDH1A3 PDHB BOLA3 PLP1 LOXL3 CALR DAP3 PCYOX1 AASS HLA-DPA1 RNPEP HSP90B1 MVP SLC67A1 MRPS23 ARPC1B COL13A1 TGFBI BNIP3L LASP1 SLC30A6 NUBPL CASP6 ARL2 CHCHD6 NDUFB9 MCCC1 RETREG3 AP1S1 MTX1 MRPS27 COX4I1 ACP6 C1orf198 MRPL22 RCN1 PTCD3 GUSB ETHE1 ANXA4 GLIPR2 HLA-C GUK1 MRPL1 ACOT9 PIP4P2 SLC35F6 ACAD8 PTRH2 TMEM192 SLC27A1 STX12 B4GALT7 TGM2 DNASE1L1 ATP6V1E1 PNPT1 MOXD1 STK11IP PPIF DYNLRB1 VPS18 PARS2 NDUFA12 NDUFB6 PDF S100A9 DCTN6 OSGEPL1 RHOT2 BDH2 BLVRA SDF2 SCPEP1 STAT1 TUBB2A FRMD5 HGSNAT SLC25A5 ATP5MG RETSAT CYB5R3 MRPL13 SFXN1 NAGLU NDUFV1 SERPINB1 SLC26A11 ACAT1 MANF MIGA1 CYCS ARSB ATAD3B TRIOBP ACAA1 PXDN TMEM63B PPIB PCK2 ACAD11 NFASC NUCB1 MTRES1 MICALL1 SCAMP4 LYRM4 MRPL35 NAGK TMEM43 HSPB8 ME2 MT-ND4 BCAT2 APH1A COQ9 FAH PTTG1IP CAPNS1 VPS13C ISCA2 PMPCA PHB2 XPNPEP3 NTPCR HERC4 COL4A2 SLC30A9 IMPDH2 ATP6V0D1 LAMTOR4 MFSD12 SLC35E1 HIBADH MRPL23 PPOX RDH11 UQCRB RPN2 TXNRD2 PARP9 STAT3 NT5E COL18A1 SNX17 BAX ABHD10 CTSA SLC25A1 STAT2 LDAH DHRS7 BCKDK TMED10 ALDH1B1 UQCC2 PDCD4 GAA SDR39U1 PI4K2A PIEZO1 LIMA1 TXNIP PHPT1 TRPM4 HLA-DPB1 AK3 HSPG2 PSME2 MRPS18A ATP6V1D MRPS7 ATP6V1C1 DNAJB11 MMAB MAN2B1 CDK5 MTX3 MIPEP LIPA H6PD CUX1 HLA-DQB1 TRHDE SDHB GPC1 OPA1 STOML2 NPC2 NDUFV2 HBB CBR3 EPHX1 GPX1
Column: ACEL-21-e13707-s003.xlsx-Up_in_CMA_SEN_regardless_of_NL-Unnamed_3
Caption: control cells, without taking into account whether the proteins are resident or substrates (Table **S3**)  Appendix S3  Click here for additional data file

Genes (1079): CBR3 TTC19 HADHA FAT1 HLA-B STX8 GAP43 SERPINB6 GYG1 MTRES1 NCLN PARP14 MGAT4B USP9X RFK NAT14 ACSL1 MTG1 CPQ OCIAD1 CLCN7 RNF167 USP10 NAXD PIP4P1 MACROD1 PDIA3 GATB TTYH3 SLC25A10 PLXNA3 CMSS1 BLMH ATP5F1C NBAS ASAP1 TIMM13 GHITM ECSIT ATP5F1A VPS39 FLRT3 MCU ANXA13 BAX SLK TRIM32 DPM1 CORO1A RCN1 FIS1 VPS33A ITPA GALNS ABHD10 NUP88 PPOX TRIT1 SMDT1 JPT1 CNNM2 TRIM21 ACSS1 HDHD3 PLCG1 DTYMK PODXL2 ENDOD1 NPC2 NLN SBDS MT-ND4 ACAT1 TRPM4 MCCC2 MRPS18C SLC38A7 DYNC1LI2 NDUFB6 ADH5 KYAT1 GTPBP8 FDXR KYAT3 ATP5F1D ERAP1 DLST TMBIM1 UBLCP1 SSB SPNS1 MRPL24 SHISA4 KTN1 VPS26C UNG DCAKD ISCU NDUFB9 SLC12A4 LPCAT3 ATP5IF1 UQCRB SLC35F1 P3H1 COPS8 NUBPL LMCD1 HLA-DPA1 SYNGR2 GOT2 SPG21 STX12 ARL4C LAMTOR3 MFSD11 RABGAP1 ZNF622 CAT ME2 SLC35A4 FDX2 SFXN1 TMEM126B SLC25A22 SGPL1 PTRH1 ALDH18A1 AGK SDR39U1 LGALS3BP DYNLT3 ACP2 RARS2 PNKD CD74 HACD3 NANS PCCB PCCA TEX264 NME4 PPIC PREP LTA4H AFG2B C2CD2 NT5DC3 NDUFAF5 IGF2R SFRP1 AZGP1 PTPRJ ITGB8 NDUFS2 GPHN PRKCSH SURF1 MRPL44 MRPS22 NADK2 ADAMTSL1 IARS2 SPR CENPF LPCAT1 TMEM205 ATPAF2 ABHD16A ERAP2 REEP5 MRPL42 STX7 OS9 IDI1 PARK7 ARL8B GLUD2 NDUFAF2 LACTB VTI1B PHB2 NTPCR HLA-F POLG NDUFB3 SUPV3L1 DMAC2 MT-CO2 TM7SF3 XPOT ADPRS PDHA1 MRPL23 DHX36 UQCRC1 TFAM QTRT2 FLAD1 COQ5 HSDL2 CSE1L MRPS21 CCDC51 NDUFS8 DDRGK1 GANAB MRPS33 FKBP10 SLC38A12 HLA-DRB1 SLC25A44 TMLHE TAX1BP1 SEC11A BCKDK GADD45GIP1 ECH1 FUCA2 H6PD FAHD2B TCIRG1 DNAJC19 SRPRB SDHB FTH1 SCARB2 CTSS MRPS28 ATP6V0C TTN UQCC2 HLA-C TMTC3 MRPS18A FARS2 TMEM63B FAM162A HSD17B8 SRPK1 NNT DHRS7 SPPL2A ATP5PO WASHC2C VARS2 RTN4IP1 MICU2 RABAC1 ABCF3 NLRX1 ATP6V1A DMAC2L CARD19 COL1A1 COX15 ACOT13 MFN2 MRPL2 HLA-DRB3 ACSF3 TMEM9B UBA6 NPC1L1 MMAA CDH13 FKRP ECI1 GTPBP6 AURKAIP1 ARL10 ADCK1 CHCHD6 SEMA3A MRPL10 ACOT9 EARS2 IGF2BP2 TBCD PYCR1 RAB5B MTRF1 PTPRA SERPINE1 TMX3 SFXN3 TARS2 DNASE2 PGRMC1 STK11IP SARM1 ACP6 REXO2 ACAA2 SYT11 IMMT ECI2 CTSD YEATS2 UACA GNPAT HTRA2 NAGA CLCN6 TMEM222 CUL3 SLC9A7 DNMBP SURF4 MT-CYB ERGIC1 RETSAT CBR1 ALG3 TAP1 MRPL41 NDUFS1 ISCA1 PLD3 OXSM SNX17 MIPEP CNPY2 NDUFA6 MRPL47 IFITM3 SCPEP1 MOGS HLA-G PLXNA2 NDUFS4 SEC61B USP5 TRMT11 OGFOD3 RESF1 ETFB ACP5 EPDR1 TNPO1 CCDC127 ALDH3A2 SPARC FLG2 SLC25A1 PPA2 CCDC90B KIAA0319L ALDH7A1 MRPS7 GSN LRP1 TAPBP MRPS24 COX5A SLC41A3 MTMR10 CYB561D2 FECH NIF3L1 ACOT7 CNPY4 MAN2B1 ARL8A DKK3 HIBADH MRPL46 SUCLG2 RAB24 PIGK GM2A NDUFB4 BCAP31 ASPH STARD3 PTCD3 TMEM14B METAP1D SMPD1 LYPLA1 TRMT61B FKBP8 SLC25A13 LMAN2L RANBP6 SOD2 RCC1L DHRS1 PXDN SEC61G PRDX3 LDAH SLC15A4 HDHD5 HEXB MCAT AGRN SPCS3 MICOS10 USP30 PTPMT1 PLSCR1 LPCAT4 SLC67A1 COL18A1 NDUFAF1 GOLGA3 CASP14 MRPL50 CLCN2 ATP6V1B2 TSFM PLD1 WDR59 KIF13B SLC30A9 PDK1 MRPS14 MRPL30 TBL2 GRN FXN LAMB2 PSMD9 LPCAT2 MPST CHMP1A ACAD11 MDK MVP MRPS12 PLEKHA5 TMEM43 TRMT10C SGSH APMAP POFUT1 ERLIN2 PRPSAP1 NDUFB5 MAVS FAHD1 TIMCC ALDH1B1 ORMDL1 PPIB SEL1L DNAJC11 POLG2 CTSA FUNDC2 SIDT2 LOXL3 LYPLAL1 COMT ACADVL ETFA PTGR3 ERP44 CUL5 RETREG3 SDC4 CYB5R3 MMGT1 ATP6V1G1 HIBCH SERPINB12 DAD1 NCSTN TOMM70 DPM3 TMEM186 TMEM192 CHCHD4 UGGT1 ALG2 PDK2 HSD17B10 TMEM59 CHCHD3 ACO2 LAMTOR1 UQCRC2 HEXA ATP6V1H ACOT1 RHOT2 GPX4 CARS2 ALDH4A1 FAHD2A FAS STRN3 RMND1 TST CRTAP LYPLA2 FTL SLC25A12 ACADSB OMA1 CPT2 ISCA2 OGDH SLC25A35 ABCB6 NIT1 COQ9 LOXL2 RER1 SNAP29 SELENOO APOO MRPL18 COMMD2 GALNT16 PDPR LRPAP1 INPPL1 OCIAD2 SSBP1 EPHX1 QDPR PCK2 NEU1 MGST3 NAGLU BCL2L1 APOOL C8orf82 FLOT2 HARS2 SRI MELTF MRPS16 PLPP3 NSUN4 PRAF2 PNPO CMTM3 HLA-DRA RAB5A MRPS26 NAXE TK2 MTCH2 POGLUT1 ALDH3B1 PSEN2 SDF2L1 CYC1 NDUFAF3 CSTB APRT LAP3 ALG1 NDUFB10 MESD HEMK1 NIPSNAP3A PRDX5 ABCC5 DLAT CMC1 TMEM181 DCXR RRBP1 LAMP2 TGFBI VAMP5 GRWD1 P4HA1 TSPAN31 MRPL35 CHPF MRPL58 WDFY1 NHS DLD MFSD12 ATP5PD P4HA2 HCCS AK3 CYB5R1 MRPL14 STIM1 MLYCD SEC22B NHLRC3 CNP ARL2 MRC2 ACAA1 ABHD11 NDUFA13 OVCA2 IDH3A SLC25A21 SLC30A6 NUDT16L1 HAGH NTMT1 MMUT LARS2 ATP6V0D1 B4GAT1 TAMM41 SERPINB1 HSDL1 SERPINE2 IVD TRPV2 GNS S100A16 MT-ND2 RHOQ MRPL34 RABL3 LRRC47 TOR4A FUCA1 EXOG TOM1L1 TNPO3 TRNT1 COA6 ATP5MK NDUFS5 SCO2 NIT2 LONP1 LETMD1 SLC49A4 CTBS PMPCA AGPAT3 MRPS27 TRMT112 PMPCB HSPBP1 CTSC MDH2 AASS NDUFV2 CUL1 OXA1L FOXRED1 NCEH1 RIDA MRPL40 WARS2 CLUH KGD4 BCAT2 MRPL37 MICU1 DBT LACRT HADHB UQCC1 CLN5 PGRMC2 BPHL PPT2 PYCR2 STT3A MFSD1 NDUFA12 GUSB ADCY6 HSCB NUDT4 TMEM106B SPATA20 ACADS HGSNAT COX6B1 TMEM160 ANO10 SMURF1 COPS5 MICOS13 ENDOG MT-CO1 COQ8B VPS13C SERPINH1 SLC38A9 RAB9A TMEM179B GUK1 MRPL21 MBLAC2 SNX3 ME3 POMK CYP27A1 PITRM1 THEM6 ALG5 TXNRD2 COX7A2L CPOX ATP13A1 TWNK COA7 PRCP ECHS1 LSS NDUFA2 PAM16 NDUFA9 B4GALT7 RTN4 NDUFA7 ARL6IP5 MRPL33 COX6C IDH3G ARVCF AIFM1 MPDU1 CTSL ITM2B SAE1 MRPL1 IDE GCSH COX20 TRIM28 HIGD2A SNX8 ACAD9 SCAMP4 GAA NDUFS6 AGPAT1 AADAT YIF1B GNG5 HOMER3 SLC17A5 MRPS18B MT-ATP6 PARS2 SLC35F6 SLC25A11 SIAE PLXNB1 GSTK1 HLA-DMB SLC25A25 GLA FKBP2 ABHD12 SORBS3 BST1 HK1 DHRS4 GGH JAGN1 PI4K2B IKBIP UQCRQ MAN2B2 APPL2 THNSL1 ALDH9A1 SUOX DTD1 SLC25A4 CDK2 NFS1 BCKDHA NDUFS3 MCCC1 DPP7 ELMOD2 MRM1 HSD17B12 MMAB HEBP1 CCDC22 TIMP2 CYBRD1 DSG1 CLN3 SUCLG1 DSC1 PTDSS1 ESYT1 MRPS6 UBXN4 LAMTOR5 PCMT1 ITGB3 IGF1R PLAT MTIF2 SCFD1 ACAD10 HSPG2 MTIF3 BCKDHB COX4I1 TUSC3 CS ATP6V1E1 CNTNAP1 GPHRB ROMO1 MRPL27 P3H4 RAE1 SLC38A1 PBXIP1 SLC26A6 SLC25A46 ALDH6A1 YBEY BOLA3 RMDN1 AFG3L2 ATP6V1D SPG7 ARMCX1 PIP BRI3 RAP1GDS1 ENG ETFDH SDHC IDH2 P3H3 COL13A1 VTI1A SLC25A3 LAMP1 PPT1 SLC25A24 RPUSD3 D2HGDH CLPB MIMS2 DECR1 ATP5MJ ISOC2 MRPS35 UBE2O SFXN5 ECHDC1 RPS27L MTRF1L NUDT19 AUH UMPS PDCL3 CHID1 BNIP3L P4HB HLA-DQB1 SDF2 GPC1 DAGLB FNDC3B LAMTOR4 CNOT12 AK4 SLC25A26 HM13 GGT7 HLA-DPB1 ATP6AP1 RAB6B MFF EXD2 SLC25A20 CZIB XPNPEP3 COXFA4 DHTKD1 ATP5MF SCAMP1 SHC1 COX5B BABAM2 PDCD6 LAMTOR2 EPB41L5 SCO1 VAPB NIPSNAP1 POFUT2 PARL DNAJA3 SIPA1L1 MRPL48 NT5C SUMF2 SARS2 CLPP LYRM4 ARSB AKR1A1 GLIPR2 CKLF HEG1 C3orf52 SPRYD4 AARS2 ABCA2 ACSS3 ARMC10 CANT1 TXN2 MRPS15 TMEM126A PAPPA ACSF2 SLC12A9 LCLAT1 DUT ADAM17 GFER SLC25A36 HMOX2 RAB11A MRPS23 DNASE1L1 GLB1 GBA1 GLMP SLC26A11 COL3A1 SCCPDH NDUFA11 PUS1 SORT1 MRPS25 PDF EMC10 CDIPT COX17 NCKIPSD TUBB2A SLC27A4 UQCR10 EXTL3 TXNIP VWA8 PRR14L MRPS11 TAP2 CYP20A1 SLC75A1 COQ6 L2HGDH MYDGF ASAH1 TEFM LETM1 GPX1 TRIM14 PC CYCS PCYOX1 ACAD8 MTFMT TUFM ATP5PB PI4K2A PLGRKT CRELD1 MINPP1 TPP1 NDUFC2 KDSR CD63 VKORC1 CRAT SETX MRPS31 BCS1L CANX TMED1 PSAP PLA2G15 AGTRAP SAMM50 LSAMP RPP14 SEMA3C MANBA GCDH UQCRH GABARAP ACADM ETHE1 PNPT1 MLEC VPS26B OSGEPL1 SUCLA2 TSPO MIA3 L1CAM CTSB EEA1 PON2 MRPS34 MTCH1 HYOU1 RNF13 HSD17B7 AK2 TIMMDC1 CD68 ATOX1 SUN1 DGUOK PDHX PDHB CTSF NDUFAF7 COX7A2 MPV17 STARD3NL GFM2 GRHPR ATP6V1C1 PCYOX1L RNASET2 ABCD3 LIPA CPD MTX1 VDAC2 ARSA OSTM1 MTX2 NDUFB7 FN1 HMGCL PLOD1 NIPSNAP2 TRMU TOR1B ATP5MG GOSR2 MECR NPC1 DGLUCY SLC27A1 RDH11 SCAMP3 EDIL3 CISD3 PIP4P2 ISG15 ATP5MC1 MOXD1 PLBD2 NDUFA8 COASY PLAA PTGES2 IL1RAP IDS TMEM184C PLXNB3 NDUFV1 CPS1 PDP1 PDIA5 CTSZ NME6 MRPL9 MBOAT7
Column: ACEL-21-e13707-s003.xlsx-Up_in_MA_SEN_regardless_of_NL-Unnamed_3
Caption: control cells, without taking into account whether the proteins are resident or substrates (Table **S3**)  Appendix S3  Click here for additional data file

Paper: PMC9577959
